Paper: PMC2847797
Gene lists read by software from the paper's tables and supplementary files (Rummagene). Names were converted to human gene symbols, whatever the organism studied; row order is not kept.

Column: v1.xml-Table_5-Gene
Genes (12): ICAM1, IL18, NLRP1, NLRP2, NLRP3, TLR1, TLR2, TLR3, TLR5, TLR6, TLR7, VCAM1
